Paper: PMC4416816
Source: Rummagene, which extracts columns of genes from supplementary tables. Genes are given as human symbols even where the study used another organism, and not in the table's order.

Column: pone.0123263.s009.xlsx-Table_L-Table_L_Gene_expression_DNA_methylation_correlations
Caption: Genes with differential expression are described in detail in Tables A to J in **S2 File**  Table A, Differential gene expression. Table B, Differential gene expression. Table C, Differential gene expression. Table D in S2 File. Differential gene expression. Table E, Differential gene expression. Table F, Differential gene expression. Table G, Differential gene expression. Table H, Differential gene expression. Table I, Differential gene expression. Table J, Differential gene expression. Table K, Functional enrichment in gene differential expression in intestinal cell differentiation and cancer. Table L, Gene expression/DNA methylation correlations. Table M, Hypermethylated regions associated with gene downregulation in Differentiated versus ISC.(XLSX)  Click here for additional data file
Genes (414): UTP15 LGR5 GLS2 SLFN13 TRIM37 DGKG RAD51C TRIM68 CENPI SRPK2 SDR16C5 RCC2 ARL4C CDC7 BARD1 MARCKS NEIL3 CLU BRCA1 BCKDHB PCLAF ZBTB25 SORCS2 SETDB1 CYP2E1 GINS2 BRAF NOTCH4 MPP3 NIN PRR11 ESAM BBS7 MACC1 ATAD5 MCM2 SOX4 LDHB RFC3 SMC2 IRS1 CAP2 KIF11 CENPF AGR3 RAD54B BUB1B TRIP13 CBS RACGAP1 KLHL13 SORBS2 DCTD PCK2 HAUS6 QSOX2 ID2 PFAS LMNB1 AEN LAMC1 CCNF HNMT CKAP2L MYBL2 WDR76 RPE IFITM3 WWTR1 RRP15 PI3 UHRF1 PPP1R26 HEBP2 CEP41 DCAF12L1 LFNG EXOSC8 MINDY4 CYP11A1 DDX11 MCM3 TMEM182 ZNF704 KNTC1 SOAT1 TEAD2 CHAF1B POLA1 ZRANB3 HEMGN CTPS1 LRR1 NUP133 NFATC2 CD44 SLC1A2 SLC12A2 MYLK3 SLC16A2 FMNL2 CEP76 GEMIN4 TCAF1 ST3GAL3 CENPE E2F7 KCNN4 LYAR GEMIN5 HAUS4 ANKRD26 ESCO2 SEMA3C CCDC3 MTFR2 CDCA2 TOPBP1 NRM CCP110 NUP85 GTSE1 ZWILCH RASSF4 LYSMD2 PSIP1 RUMY1 EPHA4 TTPA TACC1 KIF18B DKC1 ZNF367 ZMYND19 PLK1 CATSPERD CDC6 SMO EXO1 IQGAP3 CHST11 FAM43A FAM20C MNX1 RRM2 DLGAP5 EXOSC2 FAM111A SLC25A27 ZNF618 NEXN PTHLH TBC1D19 ASGR2 RPA2 RASA3 PRKD3 DUS4L TBC1D4 ILF3 MARVELD1 FEN1 FOXM1 FGFR4 TRAIP SLIT2 SGO1 CMTR2 TXNDC16 SECTM1 CCNA2 STING1 IGFBP4 PAICS WDHD1 ANGPT2 PSMC3IP MIPOL1 MEX3A CENPA PIP4K2B NDE1 KNL1 ZNRF3 PALB2 SCML2 ZC3H7B TSPAN12 UNG SPAG5 CDCA5 KIF24 FZD2 NEMP2 AXIN2 ZNF383 CEP97 SHCBP1 MBD4 RAD51 DEPDC1 CIB2 PBK CCNE1 NUSAP1 DCK TUBB2B MORC4 SEMA4D SLC16A12 PUS7 CELSR2 PXDN CLSPN RRP1B MTBP PRC1 TIPIN KIF20B IL17RD DIAPH3 AURKB RPUSD2 CHEK1 ZBTB16 KIF4A QTRT1 DYNC2H1 MELK DYNC2I2 BCL7A CEMIP POLD1 MPHOSPH9 KIF26B PGM2L1 TNFRSF19 FADS1 INCENP ASRGL1 MCM8 MYC RAD18 FSTL1 CCBE1 DACH1 SPC24 SLC14A1 CNN3 GRAMD1A POLR1E AQP4 ZNF473 GPRASP3 CENPN PTPRO CCDC18 DLGAP1 NUP210 NCAPD2 PTGDS DNAH11 E2F1 CENPP TCF19 PCDH8 PRIM1 MASTL PGC GEN1 SCN2B NEK2 NEUROG3 TAF4B KIF18A ERCC6L ADGRG6 BUB1 VRK1 CKLF SPDL1 TK1 CHST2 PLP1 RAD54L MCM4 VWA2 TUBE1 MCM7 ATAD2 PRICKLE1 TACC3 SLC7A5 SKA3 RGS7BP CCDC14 SKA1 CCND3 LIMCH1 KIF12 KLHL8 NRP1 TIMP3 CHTF18 NCAPH CKS1B MDFIC PIMREG KLHL23 PRIM2 FIGNL1 IGF1R GSTCD POLE VAV3 PSRC1 ANLN AKR1D1 RGMB TMEM107 SERTAD4 HMMR DUT MCM5 NAP1L1 TIMELESS NSL1 ATIC NAV1 CDK2 PPAT DUSP7 P4HTM CBX6 RASSF5 SLC1A5 BLM SYCE2 KIFC1 RASSF10 NCAPG2 ADGRL1 SKA2 GZMA HELLS HMGA2 GINS1 MTHFD2 CYRIA PIK3IP1 NUF2 AURKA UBE2T CEP192 FANCB TUBB POLI FGR SGO2 KIF22 DSN1 SLCO3A1 DTL CDCA7L SLC38A4 ASPM HAUS5 RAD51AP1 PLK4 NDC1 CEP112 GINS3 POLE2 ALMS1 ABTB2 GPER1 ASF1B RGS19 RIPOR2 NR2E3 ESRRG RPP40 LIG1 LECT2 FSCN1 TLR2 APCDD1 XRCC2 ESPL1 DNA2 CDC45 PHGDH BEX1 BAG2 BCL2 BEX4 CENPU KIF2C TGIF2 AFAP1L1 ASGR1 EPHB3 ZNF275 SLC7A2 SMARCD3 DCLK1 TF TMEFF1 DNAJC18 CYP39A1 KBTBD6 ASCL2 CEP55 DNMT1

Column: pone.0123263.s009.xlsx-Table_L-Unnamed_1
Genes (575): CHD9 TBCB HLX C1QL1 MSX1 SLC1A2 GALNT9 CEBPA PSAT1 B4GALNT4 TPM1 GTSF1L KRT19 HOXD9 CTCF ALDH1B1 PER2 E2F8 LYNX1 AHI1 SIM1 FAM78B RAB10 MTMR14 OSR1 NIPAL3 KIF17 KANK1 ARVCF EBF2 CYP46A1 UTRN AKAP13 FGF20 REM1 DBP GSN DHRS13 KRT8 GSTP1 TXN2 RBM38 PTPRF LYG1 EML6 SOX17 FASTKD4 TLCD3A NUAK2 LHFPL2 ARHGAP27 CARD10 GPN1 KCNH6 NTAQ1 CAB39 PDCD2 AXIN2 KCNJ4 AQP4 PCP4L1 MAPK8IP1 MLYCD ETV4 MAPK10 FBLIM1 AQP11 MCOLN2 ATF7 SOX21 PSME4 SLC6A4 FGD5 KDM6B AKTIP ST8SIA1 GP1BA GATA3 TEAD1 ZNF423 CACNA1G HSP90AB1 COL23A1 G3BP1 ARID4A NTHL1 RUNX1T1 RETREG1 KIFC3 EPS8L3 TMEM126A ATP8A2 APBA3 FRMD5 GRIA2 LGR5 FKBP15 DET1 PTGFRN TXLNA C2CD4D ELOVL5 FCGRT ELP3 MRPL45 LMTK1 RAP1GAP2 BTBD9 SHB SRC BARX1 PATZ1 PRRT3 DNAAF1 MIEF2 ACTB KCNAB1 SLC49A4 STXBP6 EN1 CELF3 EGLN3 EXTL1 IQCE TNXB DNMT3A ZFPM1 EHF PCGF1 SYNGR4 ACOX3 CCDC85C GPA33 RIPOR1 TOMM40L PXN PAX3 PAX1 SCARB1 SBK1 GCOM1 RNF220 AQP3 DSCAML1 SLC39A4 SMARCE1 LDB3 TBC1D16 RARG CHAC1 PPFIA4 ARHGAP19 SND1 RIF1 ERBB4 OTX2 FADS1 PPIG ABTB3 FUBP3 BSG ZDHHC18 CBX8 MBL2 SLIT2 SLC46A3 ELF2 BRCA1 MAST3 ALDH4A1 TAL2 VWF KAT6B MLEC ATP6V1A TOB2 WNT11 SLC2A8 GABBR2 EIF3L DLX1 TFIP11 SMUG1 RILP CFAP58 SIX2 SLC43A2 DMRTA2 PHLDA1 GPHN SH2B3 KIF26A NEIL2 USP45 PMAIP1 MAPK8 HIVEP3 PPCS NECTIN2 LHX2 SPEN TACC2 ST3GAL3 CD47 FLT3LG LMNTD1 LLGL2 REPS1 KLF12 EHD3 SSRP1 MED13L PPP1CC ISG20 PDE4DIP SEC14L1 RET FBXW9 MON1B KLF13 ZNF483 ZNF112 FLVCR1 CDS1 PCGF2 SSH1 SOX9 UBC GRIK4 CCDC86 MAT2B RD3 TAX1BP3 ATP5PO RWDD1 TMEM63A CNOT4 CHAF1B LGMN TMEM109 ARHGEF28 EIF4EBP1 HAS2 MARS2 PAPLN DUSP4 ST8SIA3 H2BC13 CSRP1 ARMC5 OSGIN1 ETHE1 MKX HEMK1 RALGDS TMTC1 PDE11A TAOK3 MXI1 HOXA3 TCOF1 APLP1 MMD MGMT LAG3 TTC1 CYP26B1 POGK FRMD6 ABCC6 PEX5 ARHGEF10 CAMK2D LRRN2 HOXC5 GRAMD2B SUOX RSL24D1 TMEM184B HSF4 TLX1 LAD1 COPS7A SCN4B KIRREL2 CAPN10 COL26A1 IFRD1 METTL8 GPX2 MREG UTP6 SUN2 SHROOM3 FBXO36 PTPRO GALNT18 ANKRD46 STK38 CHST8 RHOJ UNCX ADAMTSL5 HES7 PLXNB1 CDC25C TMBIM6 NCBP2 IFI30 RBCK1 GFRA1 SNRPB2 GET4 PAX7 E2F3 ZMYM5 MADCAM1 FASTKD1 MPHOSPH8 PCED1B GRIFIN ACTA1 DLST KCNE3 CRLF1 LHX4 PFN1 TREH PIK3CB ENC1 MPST LHX1 NPC2 C2CD4B ETS1 PTPRS SDK2 DTX4 SMAD7 SLC12A9 FOXL2 FJX1 GTF3A LRP1B NUP153 PTPN5 TBC1D1 PDCL3 NKX2-2 SRRM2 SLC16A1 MAP3K11 VARS1 DDX3X SEC24B MCRIP1 OVOL2 PARN IL22RA1 SEMA4G FRAT2 TRIM25 NAV2 ZC3H12D TAMALIN TATDN1 KCNJ1 APOB TSPAN3 RUFY4 SDHD KAZN GLUL BBC3 CAMLG SEPTIN9 PACC1 PEX11B TBC1D23 PHGDH HIGD1A UAP1 ATP2A2 TGFB2 ST8SIA4 SIDT2 UBE2J2 NKIRAS2 EXT2 PDIA6 ITIH5 EVX2 KLF5 MMP19 ITPR3 SIRT4 SH3BP4 ZBTB7C PEBP4 VPS52 TBX3 SRRT DOCK1 PIP4K2C VAV3 GSK3A TMBIM1 PALM2AKAP2 PHC2 CTSH PAH WT1 ABCC3 DAPK2 DDX23 HOXB13 TJP1 PNRC2 MYO5B SLC6A5 BNIP3 NFATC2 RANBP10 KIF5A MLLT1 ARPC1A CDX1 ALPL HNRNPA0 PAX6 DLX6 NRL HOXA9 SEMA3F AP2M1 GRAMD4 N4BP2L1 IPPK SLC41A1 AZGP1 SLC25A30 SPRED1 KCNH3 LBX1 DKK3 TREML4 MLST8 SMAD3 GDPD5 PSTPIP1 BCAR3 SORL1 AHCYL2 PLXNC1 IHH RHOF BTBD2 SMYD2 CERKL NETO1 USP31 TMTC2 TNFRSF14 TBX15 TMEM132C TRERF1 SLC39A11 RASGEF1B RNF157 IRGM ERMP1 MON1A PTH1R CDH6 SSH3 WIPF1 NOTCH2 HIP1 ANPEP KIF5C SDC4 LGALS1 TNS1 PPP1R14B RTN4RL1 TIMM10 SLC5A5 RHEB NECAB2 ATXN1 IRX2 CPNE7 SLC26A11 DNMT3B BRD3 RGS20 LMX1B ETV6 DUSP15 JUNB FOXB2 USP1 MVK ADORA1 NODAL OSBPL1A PARD3B IGSF9 RAB8B LIN28B AGAP1 ECI2 SLC12A5 PTPN6 CD83 ORMDL3 CYP27A1 RND2 TRIP10 DISP2 LAMA5 LHX5 SCARF2 EML1 ATP5MC1 TCN1 PCK1 HS3ST2 GATA2 CD24 NAGS TAF8 NSMCE1 FAT2 HTR1A SPINK4 SLC4A8 PPP1R3G SPTLC2 RAD9A GPSM2 CUEDC2 BAHCC1 SLC2A1 CNN2 PDGFRA TOM1L1 ARHGAP23 VDR SPTBN4 PCNX2 AGPAT4 RTEL1 UBE2C TNRC18 IQGAP2 SCML4 PLEKHG3 BEGAIN LRRC24 HOXB4 ADGRF1 ARHGEF25 ATAD5 PRDM1 TMC3 PTPRG ONECUT2 CDH1 GSX1 RYBP LDLRAP1 PTPRU RAB35 PLEKHG4

Column: pone.0123263.s009.xlsx-Table_L-Unnamed_2
Genes (14): SLC1A2 FADS1 PHGDH ATAD5 CHAF1B AXIN2 SLIT2 NFATC2 VAV3 LGR5 ST3GAL3 PTPRO AQP4 BRCA1
